Paper: PMC5753469
Source: Rummagene, which extracts columns of genes from supplementary tables. Genes are given as human symbols even where the study used another organism, and not in the table's order.

Column: 12864_2017_4389_MOESM4_ESM.tsv--cluster1_816genes
Caption: and protein-protein interaction. The gene symbols in each cluster are listed in Additional file **4**  List of gene symbols clustered with five groups in Fig. 3. (TSV 24 kb)
Genes (760): CFHR3, ZBTB4, EFEMP2, NUCB2, DCBLD1, CNP, SPIRE1, THRB, SH3BGRL3, COLGALT1, MAP6, DAB2, CHST3, BACE2, PIGZ, MARVELD1, ZNF438, GBP3, RNH1, NAB2, ANXA6, ERO1A, MRC2, ZNF469, MAP7D1, ARL4D, IL15RA, TSPAN5, IL11, LAMB2, SERPINE2, PPARA, CLMP, COL6A2, PSG8, PLXNB3, TSC22D3, ME3, EDEM1, KCNN4, SEMA3C, PDLIM2, APOL6, PHC2, ECM1, ARHGAP29, FIBIN, MLPH, RAC2, FOSL1, TANC2, GBE1, CSPG4, HMOX1, OTUD4, IL1RAP, CTHRC1, CITED2, ASB10, TGFBI, SMIM3, RIN3, HSPG2, RAB32, SLC35B2, FKBP9, ZNF703, EFEMP1, THBS2, ATP2B4, SNPH, NFIC, ROBO3, FKBP11, RHBDL2, IDNK, NANOS3, TTLL1, TBC1D2, PLXDC1, CCN5, IFIT2, CDH11, WDR31, PAG1, SLC31A2, LIX1L, PRSS23, SSH1, WNT5B, LTBP1, OSBPL5, TENM2, KLHL22, LRP11, LHFPL6, CMPK1, VEGFC, LAYN, PTPRE, GRN, LURAP1L, TPM2, STARD4, BMERB1, GSDME, FAP, SLC37A2, TNRC18, SLC6A9, TBX15, PDLIM7, PFN4, RAB7B, SDC4, EGLN1, TNFRSF12A, IGFBP4, LARP6, SLC35D1, EMP3, DKK1, THAP2, HECTD2, S100A2, MVP, TIMP2, WTIP, SPTBN1, OPTN, SMAD3, TSPAN10, PLAC9, DDR2, HSD17B2, FAIM2, ANKRD42, KLHL5, ECE1, CPNE7, SUN2, RCAN1, ARHGAP22, TMED9, PARVA, ARHGAP24, SCPEP1, CDC42EP3, CDH13, MAP3K20, PDLIM4, HOXC4, RIN1, ZC3H6, CCDC149, STX2, BDKRB2, MYO1D, MICA, COL16A1, PITX1, ULK2, ANGPTL2, SFXN3, STIM1, COMMD3, SLC35G2, NCS1, SEC14L2, UAP1, BAHCC1, TGFBR2, PAQR7, PRDM8, ZFTRAF1, CLDN11, SCARF2, LNPEP, THBD, KLHL29, LTBP3, JAK1, BCL6, CASP1, CLEC4A, CD68, MYADM, CERCAM, SRXN1, GADD45A, TNC, IL10RB, POLR3GL, CEP164, PLEC, MESP1, PMEPA1, LOXL2, CPQ, LSP1, PARP10, ANKRD37, AMIGO2, ADRA1B, ARSJ, SNTB2, RAET1E, PPP1R3C, RAB22A, APCDD1L, NID1, LNPK, FAS, FOXD1, COPZ2, MR1, KLF12, MYO1B, GLS, PLCD4, CLEC11A, PAMR1, PLAUR, PTPN18, GREM1, PTPRM, PMP22, MXD1, GBA1, JHY, JOSD2, KITLG, MTSS2, GLYAT, EOLA2, SEMA4F, COL5A1, GJC2, VDR, ELL2, CA12, IFIT3, RHOBTB3, P4HA1, INSIG1, TSPO, LIMA1, CSGALNACT2, SERTAD2, ITGA3, CDKL1, BHLHE41, FHOD3, ADTRP, PCOLCE, LGALS1, STOML1, GPX8, SLIT2, FYN, FXR2, DDX60, EPAS1, GRAMD2B, LPXN, ISG15, CEMIP, PYGO1, MOB3A, BST1, PRDM12, ADAMTS1, RAP1GDS1, LRRC24, LOXL1, TERF2, FAM50B, FSTL3, TIPARP, LRRC8E, CAVIN1, RRAS, BMPR2, DCN, DCBLD2, MAGED1, TCEAL5, PEA15, CYBRD1, SETD7, ZEB1, TMX4, CDC42EP1, GJB2, ARL9, CUEDC1, ITPRIPL2, GLCE, HTRA1, DKK3, SPACA9, IFI44, TNFRSF10D, NDRG1, PDGFRB, SPON2, RBCK1, MICALL1, ADGRA2, DENND2C, ITGA5, SCD5, GLRX, COL8A2, FBLN2, ELK3, NTNG1, TIMP3, CD44, MMP1, PCGF5, SPARC, STK17B, PHLDB1, CCDC146, SSPN, LRRK1, FZD2, COL6A1, SMARCD3, ASPH, SULF1, NPAS2, BDKRB1, TSHZ3, NT5E, RGS3, TIGD6, ABHD14B, FCRLB, GPR68, P4HA2, LGALS8, CD99L2, CCNL2, CSRP1, RFTN1, THRA, TMEM217, IGFBP7, SHISAL1, ANTXR1, ZNF575, IL17D, SLC16A3, DUSP18, EEF1AKMT3, PODNL1, DNASE2, SLC22A15, CRTC3, FBXO32, IFI27L1, CFH, GAS6, PDGFC, RPS23, HDAC11, SYNC, MFAP4, TTC3, ATP8B1, EMILIN2, ANTXR2, HS3ST3A1, FAM20C, EGFR, GALNT2, KATNAL1, ZNF518B, SLC8A1, UFSP1, HCFC2, NDST1, SIRPA, TK2, ARHGEF40, CTSO, CNRIP1, IFIH1, SIRPG, SYNPO, SUSD6, PTGS2, JUNB, DPP7, GNPDA2, MOCOS, AXL, RHOBTB2, VASN, CEBPB, FSTL1, PAPSS2, RIN2, PXK, OSMR, APBB1IP, LRP1, DSEL, CAMK2N1, HIVEP2, PCDH18, PPP1R18, C1S, CRIP2, IGFBP6, TGFBR3, GXYLT2, SCML1, TCAF2, IER5L, ZBTB7A, GLT8D2, IL13RA2, PRR5L, B3GNT9, FZD1, ATF6B, FGF1, NMRK1, SGCB, FAM241A, COL1A1, TGFB2, MAP3K6, IRX5, TWIST2, ZNF623, LYSMD2, TRIM4, FAM114A1, GSTM3, USP40, LRRC17, IFFO1, MAMLD1, TPBG, KLLN, AJUBA, MAN1A1, KCTD11, IL1R1, EMP1, ZNF441, ITGAV, SPOCK1, CDC42EP2, PRSS53, CCDC85B, TGFB1, NIBAN1, CRYL1, FAHD1, TMEM80, STAT1, SEL1L, ACYP2, FMOD, ROM1, GBP2, FOXQ1, NR2F2, PRICKLE2, ARPC4-TTLL3, TAP1, PLPPR2, NPR2, MDGA1, RFX2, ABCA5, GASK1B, PML, SRPX, CCDC80, NIPAL2, ENDOV, ITGA1, THBS1, ADAMTS10, MPP3, PXMP4, RAB11FIP5, FHL2, ABCC3, PXDC1, ISLR, SELENOM, CTBS, NRP1, CAV3, CDKN2C, IFITM10, LMNA, C5, FOXL1, ERFE, ATXN1, ST3GAL3, S100A6, IGFBP3, HTR2B, XAF1, ABLIM3, SIRT2, OAS3, IL12A, CDKN1A, CD82, TIMP1, C3orf18, ADCY3, CAV1, DYRK3, LRRFIP1, LSS, SDCCAG8, ANXA5, SYNE3, B4GALT1, BEND6, STX1A, CD59, ENOX1, SEMA5A, PSG3, MEAK7, CYP1B1, LTBR, GSTM1, MID2, FBXL2, APOLD1, CAV2, PPP1R3G, BIVM, ITPRIP, VSTM2L, SIX1, EHD2, FKBP7, TRIB3, MXRA7, TGFB1I1, ADCY7, MORC4, GPC1, RARG, MYLK, TNS1, CCDC92, KRTAP3-2, PPP3CC, PEAR1, TBC1D19, MFSD1, PDGFRA, GPSM1, ASB18, MAST4, TBC1D10A, ELF4, CYB5R3, CBX6, IGIP, SAMD9, TRIOBP, IFIT1, BNC1, PRKCA, FHIP2B, RNASEL, IFIT5, IRX3, EPS8, RUNX2, GDNF, HFE, SERPINB8, ZDHHC14, BACE1, ANKRD29, SMIM11, TMEM200A, PPP2R5B, KCTD18, CTSB, DNAAF9, NABP1, SLFN11, CALD1, DDX60L, COL12A1, CCR10, PKD1, FRMD6, MXRA5, ACSS1, ERMAP, FBXO4, SH3PXD2A, GPC6, STING1, MBOAT2, SQSTM1, KCNMA1, FLT3LG, TOLLIP, ITGA10, MBNL1, JAK2, PCBP4, NR3C1, BAALC, ALCAM, CTIF, PSG5, TLR3, SERPINE1, MAN2B2, MMP14, TMEM187, ENDOD1, CFL2, SLC23A3, TCEAL6, RTL5, ZHX3, ZBTB1, ALDH3B1, DYNLRB2, ZBTB47, PIK3R1, GSTM2, ADCY6, PPP1R9B, ANG, SIL1, SLC7A14, SRPX2, ZDHHC8, SPRYD3, LRP10, LIMS2, ABI3BP, CD99, CALCOCO2, PTGER4, WIPI1, NEXN, FOXL2, TMEM8B, ITPR1, OASL, KCTD12, MOK, ZNF862, CCNG2, MICOS10-NBL1, MMP2, AHNAK, MAPK11, BORCS7, TGFB3, TSPAN4, ZNF25, NEK6, ADM2, CTF1, POPDC3, MSN, ZHX1, GHR, NLRP1, AKT3, GLTP, ADAMTSL4, PLXNA3, GNG12, LRRC23, SLC27A1, CDKN2A, FTHL17, ZCCHC24, NTF3, TWSG1, CLIP3, HGSNAT, RUSC2, CFAP184, SP110, ADAM9, RSPH3, SNAI2, FAM43A, HOMER3, SMAD9, RECK, FBXL17, HSPA12A, CBR3, LPCAT2, VKORC1, GLIPR2, RBM43, VIM, SLC2A4RG, KRCC1, STARD5, CAMK1, IL6ST, CNTNAP1, RASSF5, FBLN5, TXNDC17, KCNQ5, DHX58, SLC26A2, GRIA3, TRIM34, B2M, P3H3, ASIC1, VAMP5, IFNAR1, AHR, BCAR3, ARPC1B, IDUA, AKR1B10, INHBA, ANXA2R, TAP2, ALDH1L2, IFI27L2, NNMT, ITPRID2, MEDAG, CFAP251, KIRREL3, COL1A2, SPSB1, FJX1, OAF, NXPE3, ABHD14A, ZNF503, GTF2IRD2, RWDD2B, GPR155

Column: 12864_2017_4389_MOESM4_ESM.tsv--cluster2_536genes
Caption: and protein-protein interaction. The gene symbols in each cluster are listed in Additional file **4**  List of gene symbols clustered with five groups in Fig. 3. (TSV 24 kb)
Genes (479): UTP25, ASXL3, DLEC1, GCNT3, S100A13, NIPAL3, NUDT18, OGFRL1, CAPRIN2, FOLR1, TMEM175, MCC, UBASH3B, CPEB2, KBTBD3, CBX8, TCTA, GSN, CAPN3, COL5A2, ZNF524, SETBP1, MGLL, IFI16, FBRSL1, PHKA1, KLF9, PLSCR4, HLA-E, TG, AKR1C1, ACSL1, COBLL1, CARD6, PTHLH, NEK7, L3HYPDH, TAOK3, ATP10A, SQOR, UACA, ACOX1, KCNK2, SRMS, TREX1, ASAP2, H2AC19, CAVIN2, TNFRSF10A, IQCE, FAM174A, MYO10, VILL, HHAT, NUPR1, FOXK1, ZFHX4, BMP2, PDE4DIP, FOXP1, NUDT19, NBPF11, STAT4, CD36, MT1B, NCF2, A4GALT, CYB5R1, GRK5, RNF217, MFAP5, DMD, PRR7, TRADD, BCL3, RFK, KIF9, ARID5B, KLF2, PSTPIP2, ZBTB20, ANXA1, CALCRL, LRRC8C, SYNE1, GLRX2, PDE4D, ALDH1A2, CD55, CYP2U1, FCSK, CST3, FOSL2, YAF2, PYROXD1, ADAM15, H2BC18, SCN9A, PLPP4, CUL9, APOL4, SYTL4, MT1M, ZSWIM6, SLC48A1, N4BP2L2, ANKMY1, F3, BHLHE40, ANKRD65, VEGFD, SOAT1, BTN3A1, TBC1D14, PID1, TMEM14A, NRBP2, LPIN1, CD58, RNF207, RELL1, MEGF9, NEDD4, MTURN, ZNF516, AOPEP, NRP2, BTG2, CLIC3, VIT, DBNL, FOLR3, CAPS, SPTLC2, SKAP2, KREMEN1, NRCAM, DUSP14, MEIS2, NCEH1, WDFY4, AQP3, TMEM109, HLA-C, PVR, TTLL11, GSTA4, NLRC5, PRNP, CASP8, TNFRSF18, NID2, SAMD4A, CACNB3, ALPK1, DST, DGKA, NIBAN2, OXSM, NRG1, EFNB1, ZNF343, LGALS9, SMPD1, IAPP, TNFRSF10C, LMO7, HTR7, CST5, H2BC21, PRKCE, ANKH, ASS1, STAT2, PLK2, GALNT10, PACS2, KDM1B, ZMAT3, PIK3AP1, PLEKHG1, CCNO, ADCY4, HLA-A, SH3TC1, NAP1L5, KCNK1, PHLDA1, CASP5, NIN, ARHGAP31, POU6F1, AZGP1, IL13RA1, SLC30A4, RUNX1, DAAM2, SDSL, MLLT3, PTGFRN, PLEKHM1, PIR, PON2, ACADSB, NOL3, SLC5A12, ZNF436, FOXE1, COMT, C12orf75, RPP25L, DNHD1, DAGLA, ICAM2, S100A3, C8orf48, APOL2, PTPRB, FBRS, PLCD1, AMFR, MYOF, CAPN2, DHRS7, IFI27, MAP3K5, XPA, ARMC3, APOBEC3C, KCTD4, PTGS1, BCDIN3D, SERPINB1, ADA, BCORL1, MLC1, ATP7A, THEM6, AHNAK2, TCEA3, IFI6, MPC1, SYBU, EXOC6, DAPK2, USP3, EFCAB12, CLTB, SIX2, MED15, ST3GAL1, GPBAR1, PLAGL1, OR8B8, CHCHD2, PARP9, GCH1, MECOM, FOXP2, HSBP1L1, MT2A, PWWP2B, FLRT2, ZNF276, ACOT11, INAFM1, TET2, PRSS12, ZFHX3, AKNAD1, TICAM1, CLIP4, CES2, VPS37B, PHLDB3, NBEAL1, SGMS2, SSH2, TRIM22, CAST, DDHD1, NTN4, RNF103, PRSS2, CMYA5, TNFRSF14, ANXA4, KCTD1, CARD16, MT1E, FRMD3, SPATA18, NKAIN2, TMED6, NCOA6, TMBIM1, PLD6, ETHE1, CTNNA3, CD302, SYCP2, C1QTNF6, MAP2, RRAD, UTRN, CDH10, TBX2, RASL11A, CMKLR2, MLLT6, APOL1, LGALS9C, ATP10D, TRAM2, HLA-B, DYNLT3, ACTL10, DENND4A, BTN3A2, TRIM7, FOXC1, ATP9A, SPDYE5, CD109, RGS2, PRR15, MICALL2, CLDN20, KIAA1217, CAT, GOLGA8A, MCPH1, FBXO6, PALMD, PSORS1C1, VXN, MT1A, NNT, ZNF584, CFAP70, PALLD, HELQ, KIFAP3, MEIG1, RGCC, CCDC50, MET, NBPF15, PPFIBP1, ARHGAP18, TRIM38, SBSPON, CFLAR, H2AC6, SULT1A2, PYROXD2, SLC25A44, SPEF2, KLF3, HPSE, TMEM117, TENT4B, PLCE1, PYGB, CCPG1, NEK10, NOSTRIN, CASP4, HSPA4L, SPINK1, ALDH3A1, TLR4, MACROH2A1, PRSS3, GATA6, MAN2A2, TXNRD2, NIPA1, STK10, ME1, OSCP1, PLSCR1, SLC46A1, IDH3A, MXD4, HOXA9, MBNL2, KLF4, TOM1L2, RAB40B, ULBP1, FGL2, HLA-G, DENND1B, FETUB, LPCAT3, PAPLN, CFAP300, CSAD, GALNT5, MFSD2A, TSHZ1, PLA2G4A, PHF20L1, BMX, CLIP1, PPARG, OTUD1, ULBP2, MEF2C, ARL6IP5, SAMD5, SPTLC3, GPER1, DGKH, BAZ1A, LGALS3, NR2F1, SIAE, ADORA2B, MTMR11, PARVB, FERMT1, SMPDL3A, NFIA, RNF145, IGFL2, AKR1C3, S100A16, RGS20, CAPN8, ZFYVE28, TANC1, LPGAT1, JUN, PYGL, INPP1, CCDC9B, SMAP2, ADI1, SRSF8, ABCA1, TBC1D9, NPR3, EMP2, S100A11, PRDM1, CKAP4, RAI1, TRIM9, SLC16A4, ANXA2, PLD1, TTC28, PTGR3, LYST, CA13, ELAPOR1, COMMD8, ARL15, NFKB1, ANO4, CALHM2, LOX, LRIG3, CHRNA10, C9orf50, SERPINB6, ACKR3, FBN2, ITGB8, IL19, SLC25A34, TRPS1, NCR3LG1, POLH, OSBPL3, HLA-F, CGREF1

Column: 12864_2017_4389_MOESM4_ESM.tsv--cluster3_394genes
Caption: and protein-protein interaction. The gene symbols in each cluster are listed in Additional file **4**  List of gene symbols clustered with five groups in Fig. 3. (TSV 24 kb)
Genes (353): EPB41L1, SLC27A2, CELSR1, FGD3, TMEM45B, IL6R, SLITRK5, COL17A1, SFN, ATG9B, ATP12A, TOX2, FMO5, AIRE, NEIL1, MSLN, CA2, APCDD1, COL4A4, NOG, RIPK4, KCNJ3, HPGD, ARRDC1, PIK3R3, CHN1, SCGB2A1, CYSRT1, DOK6, SYTL1, HCK, PCMTD2, FOLH1, FEZ2, TRIB2, C6orf15, TM7SF3, GDPD1, DYNC1I1, PLAAT2, YIF1B, QRFPR, TMC1, MX1, CLDN22, ABLIM1, PPP1R13B, ITGA6, SORBS2, SLC39A4, ELMOD1, MCUB, LPCAT4, ANO7, GCNT1, DNAJC15, TMEM51, TUBB4A, CD70, TMT1A, CXCR1, PLAAT4, MMP10, MT1X, NKG7, EPPK1, IL18, AGL, REPS2, SLC16A2, SMIM43, GLUL, CD177, HSPB3, ANXA8L1, LMCD1, HYAL1, PRB3, IGFBP5, SPRR2E, CNTN1, ATAD3C, TCN2, LAMC2, SACK1B, STON2, SLC12A6, CRPPA, OLFML3, RGL1, ST6GALNAC2, NTRK2, CNIH3, CHST2, LYPD3, PWWP3B, S100A4, KIF21A, LY6G6C, FGFBP1, PDCL3, E2F2, KLF5, RNASET2, MTUS1, ANKRD6, POTEM, SLC14A2, ILRUN, ADAMTS9, TNNC1, MYO5B, LEPR, BTBD16, PTPRU, SP5, CDCP1, LRP4, CRIP1, LRRC32, POTED, MMP12, LGALSL, SOST, GOLGA8F, EXPH5, CDON, PATJ, SLC12A3, MISP, TENM1, REEP6, MAPRE2, PAK5, REEP1, TNFRSF25, ZDBF2, NACC2, LGALS7, GSTA2, CALML5, TUBB3, MXRA8, RSPH1, PDZK1, GRAMD1C, RNASE1, PDE8B, TSPAN15, RCBTB1, CDH16, SEMA3E, VWA1, FAM151A, GGT5, CHI3L2, GREM2, ITPR2, PDZRN3, VWF, FBP1, CLIC5, EEIG2, KANK4, LONRF2, ANXA3, THEMIS, NECTIN4, CDS1, YPEL2, JUP, WNT3, LUZP2, PRB2, RHOU, ALDH1A1, TNNT3, MAP1B, ACSM1, NINJ2, PTK2B, TMEM150C, AK4, CALHM3, PLCL2, SCML4, TNS4, KCNJ12, NHSL3, PLAC8, SUSD2, KSR1, SLC22A2, ARTN, CPT1A, SMIM5, ITGB4, DNM3, UPP1, UCP1, LAMB3, FXYD4, PRSS35, CEACAM1, TBC1D8, MIA, FERMT2, AADAT, ETNPPL, TMEM171, GSTA3, RHOB, CST1, ARHGEF3, KRT6C, RADIL, SERTAD4, GREB1L, DEPP1, PRB1, RCL1, FLVCR2, NOS3, KRT6A, JPH1, SLC2A5, CDH2, DMTN, GFOD1, APOBEC3D, AUTS2, COLEC12, S100A14, SCUBE2, SP9, GJB4, TPD52L1, ZBTB10, MFAP3L, SLC4A11, ANGPT1, EHF, SMPD3, PALM, GJB5, CYP2J2, AHSG, KLRB1, SLC17A5, NFKBIA, FOXA1, RAB3B, CSGALNACT1, MYH7B, AREG, FXYD3, TNFSF9, COL4A3, DIO2, TSPAN11, CFI, CD83, CST2, SGK1, GOLGA6A, PI16, ABCA3, PTPRR, MST1R, GSDMC, TGM1, HS6ST2, CAMP, ANGPTL4, ELOVL4, MDFI, TSPAN18, LIM2, MNMIP1, MIA2, CHST12, GPR15LG, LIPH, TRIM29, CDKN2AIP, LRCH1, RHEX, GYPC, NGEF, CLDN24, RIPOR2, CATSPERZ, GPX2, ITPR3, PLXND1, ABCC4, LRRC8B, SPRR2A, RINL, KCNE5, TLE4, DNAJC6, GSTA5, SERPINB5, NANOS1, CHPT1, SCARA5, SPRR2F, TWIST1, HIGD1A, GATA2, LRRC2, DEPTOR, FAM20A, SLC6A8, PTP4A3, LIPE, TACSTD2, TRIM54, ARHGAP27, NPSR1, CAPN5, ST6GALNAC1, NECTIN1, GJB3, GPRC5A, DCPH1, OLAH, SPRR2D, DOCK9, CACNA2D1, ANK2, LAMA4, HES2, GALNT6, SLC44A3, SPIN4, RNF123, HOXD1, TUT4, BLNK, ARHGEF4, MGST2, C19orf33, SORD, SYNGR2, CXCL14, LYPD2, OLIG3, PRB4, MPZL3, COL10A1, INPP5D

Column: 12864_2017_4389_MOESM4_ESM.tsv--cluster4_929genes
Caption: and protein-protein interaction. The gene symbols in each cluster are listed in Additional file **4**  List of gene symbols clustered with five groups in Fig. 3. (TSV 24 kb)
Genes (851): MSANTD3-TMEFF1, SEC14L4, AIF1, SSC4D, RNF182, TNNC2, UCMA, CAP2, NFE2, CPT1C, CERS4, KIT, PRSS21, LRRN1, LHFPL4, SRRM3, TMEM121B, NNAT, NKAIN4, ZNF71, HAPLN4, MEST, ASB2, PCDHB15, NAALAD2, NFASC, PHACTR1, SOX3, FGF4, TCF7L1, ZNF878, PFN3, RAB17, PKD2, RBPMS, CCM2L, ZBTB3, KLHL23, RPRM, FXYD7, GABBR1, WDCP, AASS, PDGFA, LRFN5, PRPS1, TCEAL9, CEP170, RAB11FIP4, MADCAM1, CHRNA3, CABP1, NUTM1, GRAMD1A, WIF1, OBSL1, DLGAP1, DENND5B, CHRFAM7A, MCRIP1, MFAP2, NALF2, ASMT, ARG2, ZNF677, GRM4, MFNG, PLPP3, VCX2, DMRTB1, CA14, KHDC1, PRR19, MAGI1, JAZF1, VCL, PGM2L1, KLKB1, LOXL3, ITGA7, NT5M, WSCD1, SULT4A1, ENO2, GREB1, MAGI2, HLA-DPB1, AMBP, IGLON5, PIP4P2, PIK3CD, HHLA1, CSH2, ILK, NRG3, SEMA4C, SALL2, ECHDC3, PAIP2B, TSPAN33, TMEM106A, GPR143, ARMH4, LOC728392, ZIC5, SMIM24, SLC2A4, ASPHD1, TP53I11, FBXO2, ATP2A3, LARGE2, KCNN2, ACSL6, SNAI3, PLK5, PRKCQ, MGAT5B, CT47A11, PHYHD1, MRAP2, PDE6G, LRRC3, CSMD2, PTPRS, PIM1, SMO, CHRNA7, RET, SLC24A3, FOXH1, MTMR7, PCDHB4, FCHO1, HYI, PPM1N, RAG1, RHEBL1, CLCN4, AP3B2, RAB19, HMGA1, ERP29, CCKBR, MPP1, MYH11, FLT1, RHBDL3, WNT3A, ZFP57, COCH, CACNG6, NSUN7, CBLN1, WWTR1, RAB6B, ZSCAN10, FOXD3, SPMIP5, LRRC75B, C1QTNF4, COL14A1, CAMKK1, GPC3, BNC2, SLC45A3, CADPS, PCDHA11, SOD3, B3GNT2, PCDH11Y, ADGRG2, STAR, IRS1, ATP1A2, NEURL1B, C14orf132, MAN1C1, CYP2F1, STK33, DLEU7, MAGED4B, EGFL7, LITAF, FHDC1, SMTN, MMD, EXT1, BEST2, SHISA2, SORCS3, COL18A1, MICB, TTC7B, PKD2L1, PDZD4, NPTX2, SLC1A6, ERC2, MAST1, PDE9A, SEC22C, ACOXL, JAML, SEZ6L2, CCDC88A, HAAO, CACNA1G, KCNH6, SLC7A3, PLEKHO1, ZNF470, SHF, ZNF649, PDCL2, CABP7, HIP1, CERS1, ZIC2, FAM124B, ARHGAP33, LCN15, IRAG1, CA4, CACNA1H, BEX1, PPM1L, TMEM132B, SBK1, RASL12, MYO3A, CHP2, GPR161, PCDHB2, DBN1, CDCA7L, GNB4, CGAS, CECR2, PECR, PABPC1L2B, LRCH2, RAB34, STARD8, CRLF1, GLI1, SERPINH1, DPF1, FKBP5, MPP2, EPO, GJC3, SFMBT1, TBC1D1, PIANP, BEX5, VSX2, CIB2, TDRD1, COL20A1, HACD1, GSG1, ACP3, PASK, PGBD1, FRZB, SOX8, DCX, MMP23B, GCNT2, ADAM22, RAI2, MAD2L2, LDHD, GDF1, PLIN2, BEND4, C2CD2, PCDH1, MYOZ3, ATP4A, LOC728743, KCNE3, SLC4A3, GATA5, DUSP26, MSH6, SLC1A5, CCN2, NR6A1, DACT1, AMN1, PPP1R1A, RFESD, EMD, DNAAF11, ATCAY, SH2B3, XKR6, SMARCA1, UNG, MYL9, SPINDOC, SMPDL3B, QPCT, PLCXD1, GALNT16, SOCS1, VSTM1, KANK2, DYDC2, GJD3, PTCH1, UNC79, ST6GALNAC3, SLC29A4, PRR23B, LMF1, PCDH11X, DDX25, COLEC11, TULP1, PDE4B, HESX1, LPAR4, TMEM130, TPM1, SMTNL2, FBXO36, CFAP77, RAB8B, SLC43A1, TMEM145, ZNF462, NMI, NPY, TFPI, EPHB2, SCN5A, SLC25A27, PXDN, NAP1L3, PRRT2, ASAP3, PRKCB, MCAM, USP11, FAM131B, GPRC5C, TMEM59L, RGS5, RIPOR3, IDH2, LHX4, PRDM14, DPPA3, EHMT2, RNF122, FBXL16, MB21D2, TESC, PDZD2, RAB3IL1, ASMTL, CA11, ETV5, JPH3, RGS14, IGSF1, INPP5F, ZNRF1, TMEM114, PHGDH, CCDC136, CACNA1A, RUNX3, PHC1, DDX43, ZNF281, COTL1, C1orf54, ARHGAP44, GRIN2D, GLI2, SEPHS1, C1orf21, GPR19, GLB1L3, HS6ST3, CCDC74B, PLAU, PACSIN1, TTC39C, HS3ST4, RNF130, RAC3, BPTF, PPP1R17, SIPA1, FGD1, RBP7, CACNG7, GSC, PTGER3, SPINK2, CXCL12, CTTNBP2, FAM227B, TRIM46, CD8B, TMSB15A, MOCS1, TMEM98, RASL11B, TRIM6, GNG7, OLFM1, LPAR3, SPEG, DNA2, TTC38, PRDM5, MDN1, ENTREP2, LPAR2, CA8, ZNF850, ARAP3, PAK1, SLC13A3, ACAN, NRN1L, SPIB, CRABP1, CHST6, BEGAIN, DCHS1, CDH15, LCK, PHTF1, FBN3, AMPH, CARHSP1, TRO, JARID2, TRIM60, ZNF423, TMEM200B, PLPPR3, NUDT10, CR1L, PCDHA3, DACH2, CAMK2N2, FTL, DHRS12, IZUMO2, ETNK2, DLX4, KHDC3L, IRX1, TEX14, NRK, TCL1A, CPZ, GAREM2, KISS1R, SLC29A1, GPM6B, ITPRIPL1, TRDN, NXPH2, MMP25, SCT, SELENOV, PDE5A, BTBD17, KCNK5, SOX10, DLGAP3, TUB, GPC2, NAALADL1, KCNK17, HES3, HAS2, FOXL2NB, TRPM2, KIRREL2, CHST4, KCTD14, SYNGR1, ELAVL2, CD19, PCED1B, FAM117A, PALM3, LRRTM4, PNMA6A, CHRDL1, NKX6-2, CFAP20DC, NLGN4X, CACNB4, SLC1A1, GABRB3, SYCE2, C1orf226, PKIB, TMEM47, KCNS3, GAL3ST1, SLC7A8, STAG3, CLIP2, SLC9A5, RGN, H2BW2, OAZ2, A1BG, PKN1, VSIG1, HSD17B4, ALDOC, PTCHD1, ZNF534, ZNF660, PGBD5, ABCG2, PAQR9, NES, MANEAL, PDPR, CCDC8, CSHL1, ARSL, PSIP1, ALKAL2, ARNT2, IGFBPL1, GDAP1L1, PLP1, ETV1, MLXIPL, SPATA24, PTBP2, WASF3, RCAN2, FBLL1, KDM2B, PPP2R3A, JADE2, TLE6, HTR2C, XYLT1, SLITRK4, SLC30A3, RASAL3, BAMBI, CHD5, PHOSPHO2-KLHL23, WFDC2, VPS37D, SPEF1, RASA3, PTTG2, PWWP2A, JADE1, RARRES2, ARHGAP45, TMEM121, DCP2, NPAS1, BLVRA, TMEM92, LDLRAD2, KIF21B, HIF3A, RCOR2, DND1, SLC25A45, NLGN1, ZNF331, HTR1D, REEP2, NOVA2, RGS7BP, GLT1D1, CPXM1, CCNJL, RMI2, GULP1, DPPA2, RBM46, ZSCAN2, SCN4B, LRAT, JPH4, EGFL6, CUX2, EPHX3, FXYD6, FLNC, PKDCC, AIM2, SEMG1, UBE2L6, BRSK2, ARMCX1, SPATA6, CTPS2, MYH2, SPMIP6, SEPTIN3, ZNF775, KDR, SHISA9, KCNQ1, CABLES1, MATK, PTTG1, ADRA2C, IL27RA, HLA-DRB5, C17orf107, PLIN5, CILP2, SLC27A6, CELSR3, FBLN1, SYT3, SYNGR3, VEPH1, PCDHB11, ZNF853, AMT, CCL26, ARHGAP4, SSTR2, HEPH, GTSF1, PREX1, MDGA2, IGSF21, ARHGEF19, IQSEC2, RIC3, ZC4H2, VRTN, MAGEL2, AGBL4, CAMKV, SOX2, WDR86, CCK, BEND5, RCBTB2, HVCN1, NLGN2, CRYGD, NQO1, ALDH2, SORBS1, RBFOX3, FOXJ1, RIT2, FZD3, NMRK2, FGF11, CHKA, SLC12A1, TCF15, BBS9, HLA-DMA, RGS17, PPFIA3, SP4, AOX1, TERT, RBMXL2, LIN28A, OOEP, ACAP1, AXIN2, TIMP4, ECEL1, TMEM91, CR2, FMNL3, CSH1, SLC8A2, DOK5, GALNT17, SVOPL, CLEC4G, CDKN1C, RGMA, FADS2, LHFPL1, NFAM1, HLA-DOA, YPEL1, TMEM132E, STXBP6, B3GALT1, TAFA4, EDA, ECRG4, EML1, SLC25A21, JAK3, TMSB15B, CHST8, SYNDIG1, HEY2, MRGPRF, DNMT3B, ZIC3, FGF2, ERBB2, MME, C1orf94, STOX2, TEAD4, KIF5C, RAB37, CDK14, DPP10, GJC1, SIRT1, SNURF, HMGA2, LPL, PRMT1, COL5A3, TCEAL2, GPR176, AP1S2, PROCA1, CFTR, TOX3, OTUD7A, MED12L, TMEM151B, TAC3, CACNA1B, MOG, TFDP2, PPP1R1C, SEMA6B, NKAIN1, RIMS4, BRME1, PIM2, PYCR1, HHIPL1, DBNDD1, DLG2, LMTK1, CNN2, COBL, USP44, ZNF521, KIF3C, UNC5D, LCTL, CLYBL, CD40, CFAP263, BST2, ACTN3, LAG3, HCN4, TERF1, ANKRD7, GJA1, PCDHB5, PJA1, HEYL, DHDH, SRRM4, NXN, B3GAT1, CNTN2, ENTREP1, TMEM200C, TRIM24, ADAMTS19, CNN1, THAP9, GASK1A, PHF21B, NINL, CADM3, ATF7IP2, FGF19, CARD10, RNF175, FZD8, S1PR3, TLE2, NRL, NREP, ODAD2, RSPO4, MAT1A, CCDC117, SFRP2, FAM161A, S1PR2, DLK1, TMEM74, PDE4A, ST8SIA5, VGF, SHD, ST8SIA3, PMEL, NOS2, HECW2, CADM1, OBSCN, PCDHA12, ROR2, SLC15A3, ZNF391, PNMA8A, PTPRZ1, AK5, SNRPN, DPPA5, DNAJB5, SYN2, DIRAS1, PPP4R4, GPR171, ADAD2, NRXN2, SLC18A2, PPM1H, AR, ATP8A2, AGMAT, ADAMTS16, GCA, CASQ1, VAT1L, GNA14, CCDC152, FGFR2, POLI

Column: 12864_2017_4389_MOESM4_ESM.tsv--cluster5_940genes
Caption: and protein-protein interaction. The gene symbols in each cluster are listed in Additional file **4**  List of gene symbols clustered with five groups in Fig. 3. (TSV 24 kb)
Genes (863): SPC24, ZNF552, ZNF114, OVOL2, CCDC141, KRTAP6-3, MARCKSL1, ERBB3, AIF1L, XRCC2, OCLN, ZWINT, KIF5A, DSG2, PCSK5, CCNB1, KANK3, ZNF727, CDCA3, NPY1R, APOC1, MMP24, CD200, DIPK1B, TCL1B, ZFP42, WNK3, OSBPL1A, ESCO2, STRIP2, GRB7, NEFH, CXADR, SPAG5, KCND2, GAL, CD52, FIGN, ZNF85, APOE, ORC1, EMID1, UBE2C, CAPN6, FAM110C, AMIGO3, TRDMT1, WIPF3, PIF1, ARFGEF3, MYEF2, HELLS, RASL10A, ITM2A, IMPA2, FAM124A, CACNA2D3, SAPCD2, EPCAM, RAB26, EFCAB10, SPRY4, SPATA13, ITM2C, KIF1A, ZFHX2, F12, PAIP1, PAK6, NUP107, NODAL, PDPN, EPHA1, PARM1, PLA2G10, DLGAP5, TTYH1, WEE1, ZNF488, KLK8, SLC35F3, CASP10, ACP5, TUBB2B, NUDT14, ZNF814, SKA3, MT1G, MYBPC2, XCL1, RNFT2, CENPV, AFAP1L2, AUNIP, RAB25, SDR42E1, H4C1, PEG10, NLRP12, SYT6, KLK5, LMTK3, PLK1, MBD2, STN1, SPINT2, P3H2, ZSCAN31, H2AC13, RASAL1, BAIAP2L1, CENPF, TOP2A, RPRML, TUBB2A, BARD1, SKA1, TEDC2, HASPIN, DNAJA4, PIMREG, SLC12A7, MAD2L1, STX11, SLC2A3, ZNF620, LMO2, FOXN3, CGNL1, H3C12, FANCI, SUSD3, DPYSL5, RBPMS2, DIAPH3, FGD5, RBM38, ST6GAL2, CENPU, MPP7, CORO2A, PSRC1, RFC2, SCAMP5, TRIML2, KNTC1, TUBB8, SHROOM2, ZNF486, FRAT2, CXCR4, INSM1, SYNE2, FGFR1, CCL28, TMEM52, ARHGAP42, C6orf132, RASGEF1A, ASRGL1, FUT1, CDC25C, PRPH, TMEM97, CYFIP2, BMP4, CRYBG2, DPPA4, HS3ST5, COL2A1, CGN, PPP1R9A, ARID3B, PARPBP, SACK1G, ST6GAL1, CLU, LRIG1, SULT2B1, VWCE, KCNH2, ESPN, PRKAR1B, VCY, H1-3, PLAAT3, LCP1, GPR160, GSTO2, OR1D2, SLCO4C1, MRS2, ART5, MYC, L1TD1, SEMA4B, SYK, KDM1A, DNMT3L, ZNF730, LMNB1, TMEM64, NOTCH3, ZNF662, TNNT1, IL17RD, ARC, XK, PDE6B, TRIM58, HROB, CNTNAP2, RYR1, PRSS16, CCNE1, CRB3, STXBP2, ABHD12B, MARVELD2, SRSF12, TESMIN, DDIAS, ZNF100, ZNF493, C9orf72, ZNF626, HSPA2, UGT8, ESPL1, OTX2, USP9X, GMNN, BCL9L, CACNA2D2, CDKN3, HBA2, PRKAR2B, CNTNAP3B, ROR1, PBX1, TJP2, GTSE1, C1orf115, TNFRSF8, GRPR, CHML, MCM10, SHISA3, KDF1, FAM184A, SKIL, MTA3, SLC6A6, JMY, FOXM1, PKN3, ZNF107, TIMCC, TIMELESS, CDC50B, TPX2, CYRIA, CPLX1, LIN28B, SCGB3A2, SACK1D, ABTB3, BEND3, TEAD3, SH2D3A, CNTNAP3, RHPN2, VAV3, ECT2, CENPH, FAM3B, OIP5, KIF20A, HES6, DYSF, TMEM139, PPP1R14A, SOHLH2, NCAPG2, BMF, SERPINB9, ZNF738, OGDHL, MCM5, CYP26A1, HSPA8, CDC20, INAVA, ELMO3, KIF22, SLC25A29, ALPK3, FIGNL2, OTULINL, NKD2, GAS2L3, TNK1, ATP11A, CDH3, VENTX, STMN1, SLC19A3, RYR2, CHEK1, NTF4, SOX15, SLC16A9, E2F5, TFB1M, HMGN5, CDC14A, ARID3A, HAS3, ZNF589, LGALS12, MARVELD3, PCSK9, H2BC26, ITLN2, CCNI2, SYNE4, GINS4, KLHDC8A, PELI2, SLC16A10, DMKN, PDE3B, BUB1B, ZYG11A, ZNF728, ATP6V0A4, GATA3, MOB3B, FGF13, KIF14, POU5F1, CACNB2, ZBTB8B, NEFL, SH3BGRL2, NUDT15, VRK1, NMNAT3, MAP3K9, CTH, CHAF1A, WDR62, CDO1, IGDCC3, ISYNA1, PRRG4, TMPO, RDM1, TMEM37, LRRC61, EPB41L4A, H4C6, PLK4, MCM3, SACK1F, BRWD3, TEK, LRATD2, SACK1E, MTMR8, PRKX, PPAT, CRMP1, C18orf54, HJURP, ZNF430, OPLAH, EPHB6, ZAR1, KLHDC9, CEP44, USP54, PARP8, PBX4, CDC25A, ANO2, MPPED2, KPNA2, FBXO5, NUP210, BCL11B, ZNF732, MDK, SPC25, PLCH1, ARHGEF16, H4C15, LRRC3B, SNCAIP, CENPO, SOX21, C12orf56, KIF15, SOX13, GNAZ, ARHGEF26, CENPW, CHEK2, ZDHHC11, DACT2, LEFTY2, HMGB3, GPR37L1, NASP, NMU, SFXN2, ZGRF1, CDC7, RTP1, KRTCAP3, NIPAL1, ACAA2, CDT1, PPP2R2B, PLXNB1, ZBTB46, ACTA1, PDIA2, FAM241B, GPX3, SLIRP, GDF3, KCNV1, TRIM36, MYT1, LARGE1, FCGBP, PNMT, SLC15A1, SYT1, ZNF138, ADGRV1, FLVCR1, FAAH2, FREM2, LHX6, C1orf210, MYRFL, ABCC2, CYP2S1, SLC4A8, FAM78B, FAM234B, CTSV, PRKCZ, METTL21A, HID1, DTL, SLC2A14, ZDHHC23, ARHGEF5, RABGAP1L, ZNF483, KIF4A, CCNA2, USP28, FEN1, DSCC1, FAM110A, GRK3, F11R, RAB38, NLRP7, CKB, OVOL1, RPS6KL1, NUSAP1, ALOX12, MAP7, AURKA, SPP1, MERTK, LNX1, TFCP2L1, MT1H, GINS2, KIF20B, CLDN3, KIF2C, ZNF695, FA2H, ZNF735, SHPK, DEPDC1B, EGLN3, PARD6A, SLC39A10, CLMB, STX3, ELOVL7, QPRT, MCF2L, CRYM, CXXC4, PTPRD, SYT17, RAB15, SNN, PALD1, RND2, NMNAT2, POLE2, GDPD2, SH3YL1, CKS2, KRT8, EPS8L2, TMC4, KCNMB4, JAKMIP2, N4BP2, DLL3, C2orf72, DHFR, GALNT8, HSPD1, CLDN6, CCNB2, FAM181B, RPS26, CNMD, BEX2, ANKRD18A, SLAIN1, PPM1J, PDE2A, CNKSR1, SINHCAF, GLS2, ZNF560, TRAIP, LEFTY1, TMEM63C, RIMKLA, SIPA1L1, STOX1, CELSR2, PLXDC2, SCML2, RASD1, PKP2, MTFR2, CENPA, CFAP95, LAPTM4B, SEMA6A, ATAD5, SFMBT2, CBX2, CLMN, CTSF, CAPN12, FNDC11, LRRC69, H2BC17, TPTE, ORC6, ADCY1, MCM6, NTS, CRIPTO, GPRC5B, ZNF519, ADRB2, FANCD2, TTK, CMTM4, COL9A3, ZNF711, FZD7, ZNF714, ZNF587, SHCBP1, BORA, CDK18, PPP1R3B, LINGO2, CCND2, SOX4, ETV4, KCNG3, HAND1, SNTG2, CBLC, RFC3, ALOX5, FGF12, PIP5K1B, LRP8, GINS1, SKIDA1, SLC39A8, MKNK2, GLDC, ENTPD2, BCL11A, CHD7, NANOG, STRBP, MND1, H2AC4, IRX4, MYB, VASH2, NPNT, NET1, THBS4, AURKB, VSNL1, FASTKD1, NAGS, VAMP8, WDHD1, RAB39B, CTSH, ANKRD18B, SLC29A2, TACC3, HPDL, RALGPS1, CDK1, ZMAT4, ANK3, MYL7, MCM4, AKAP12, CCDC169, KLRG2, DSC2, HIC2, TET1, DPYSL3, MYL11, PON3, SLC52A3, FRAS1, ZNF90, E2F8, ZDHHC22, GALNT3, MIS18A, CKMT1A, KLC3, SLC27A3, ZNF208, RNF125, MAP2K6, SEMA5B, CELF4, NR5A2, RTN4R, GRB14, EFHD1, NELL2, RECQL4, SCN3B, CLDN10, PLPP2, PREX2, VANGL2, CFAP92, SPOCK2, ACER2, PLA2G7, DCLK1, COQ8A, BUB1, CRYBB1, KIF11, MSH2, CHODL, FZD5, PLEKHA7, SLC44A2, PPP1R13L, PPL, ATP2C2, PROX2, NFE2L3, PARP1, EPS8L1, POLR3G, RAD51AP1, BLM, TEX19, CYP4X1, NMUR1, FBXO41, ZNF141, ENHO, TFAP2A, REC8, GADD45G, DNAH11, HOOK1, ZNF185, CHTF18, MTF2, ADD2, PCLAF, PRIM1, CD24, IRF6, TRIM45, EDIL3, RHPN1, MYO5C, KCNK12, HRK, PRODH, CCDC88C, SERINC2, RASGRP2, ZNF92, SACK1H, TPD52, GNG4, SOWAHD, CCDC120, BCL2L10, KLK1, TSPAN12, MTSS1, VSIG10, RGS16, MGAT3, SYCE3, PLBD1, HLA-DQB1, MYBL2, BMP7, MAPK4, CAD, FNBP1L, GNAO1, FAM221A, TDRP, ATP8A1, EIF4E3, TRIM71, GPC4, CALB1, NUF2, PFAS, RBP1, PDCD2L, F2RL1, GCLC, C2CD4C, SLC7A7, PLEKHH3, TC2N, PCYT1B, SLC7A2, PCDH8, POLD1, CLEC4D, EVPLL, DRAXIN, CDIP1, WNK2, LAMC3, LAD1, GALNT12, DDR1, UNC13D, CHDH, FGD4, MYCN, TENT5B, PDLIM3, TNFSF11, ERMP1, HERC5, DLG3, ALPL, PLEKHG4B, PRR5-ARHGAP8, CENPK, MYO7A, MT1F, H2BC11, TPST2, GFPT2, RNF43, CRIP3, RUMY4, MAL2, PKMYT1, IFITM1, TLE1, GARIN1B, BIK, KLK7, FGFR3, SALL4, LAMP5, FABP7, PTAFR, HELB, IGF2BP1, ACVR2B, NRXN1, HENMT1, DRC11, PPM1E, FAM174B, AKAP7, CHRNB1, SYT13, MYLIP, ATP1B2, H2BC14, MTARC1, CDCA5, PKP3, SERPINB4, AP1M2, BLVRB, ETS2, PGAM2, GCHFR, ASPNAT, MCM2, ZNF429, TICRR, ANO9, RESF1, RAD54L, EZR, LINGO1, ATXN7L1, CSRP2, RPS6KA1, GRHL2, FAM169A, KIF26A, CDCA2, GJB7, TMEM108, TMC7, KRT18, PROK2, IGF2BP3, H1-1, ZNF737, SEMA3F, KREMEN2, DLL1, TTN, CPVL, NLRP2, UCP2
